Gene lists read by software from the paper's tables and supplementary files (Rummagene). Names were converted to human gene symbols, whatever the organism studied; row order is not kept.

Genes (6): CCL2, CCL25, CXCL3, CXCL5, CXCL6, IL4
Column: 12977_2016_Article_295.nxml--Gene
Caption: Total RNA from the line FDC **1**  Sequences of primers used for real-time PCRForwardCCL2CCL25CXCL3CXCL5CXCL6IL-8IL-4

Paper: PMC5011926
